Gene lists read by software from the paper's tables and supplementary files (Rummagene). Names were converted to human gene symbols, whatever the organism studied; row order is not kept.

Genes (17): CD47, CNBP, FMNL3, GAPDH, GFAP, ITGA6, KIF13A, MAP2, MARK2, MBNL1, MBNL2, MNX1, NANOG, PALM, POU5F1, PPIP5K1, ZFP42
Column: fphys-09-00967.nxml--Primers
Caption: Table **2**  List of primers and TaqMan probes used in this study5SOCT-4SOX-2NANOGKLF-4C-MYCREX-1MAP2Olig2PeripherinNestinGFAPHB9FNIPMARK2PPIP5K1KIF13AFMNL3CD47PALMITGA6GAPDHβ-actinCL3N58DOCT4-BSPMBNL1MBNL2CNBP

Paper: PMC6074094
